Paper: PMC9767745
Gene lists read by software from the paper's tables and supplementary files (Rummagene). Names were converted to human gene symbols, whatever the organism studied; row order is not kept.

Column: DM2022-3040521.pdf-3-Gene
Genes (6): CD163, IL6, CD86, CD80, CCL2, MRC1
